Gene lists read by software from the paper's tables and supplementary files (Rummagene). Names were converted to human gene symbols, whatever the organism studied; row order is not kept.

Genes (5): CDKN2A, CEBPA, COL1A1, RUNX2, TCEAL1
Column: 12967_2019_1820_MOESM1_ESM.docx-0-Gene
Caption: was analyzed using the 2−∆∆Cт method. The primer sequences are listed in Additional file **1**  Additional file 1: Fig. S1. TZAP was knocked out in pMSCs by CRISPR/Cas9 gene editing. (A) A diagram of the porcine TZAP locus targeted by CRISPR editing and sequencing results for the edited porcine TZAP gene in the KO-sg2 clone. The sgRNA target region and PAM sequences are highlighted in cyan and red, respectively. (B and C) Pools of pMSCs treated with the control and pMSCs treated with Cas9 and TZAP-targeting sgRNA LV-sg2 were analyzed by TIDE [40]; (B) the spectra and frequency of Indels were determined by TIDE. (C) Visualization of the aberrant signal sequence in LV-sg2 (green) and the control sample (black), the region used for decomposition (gray bar) and the expected cutting site (blue dotted line)

Paper: PMC6404308
